Paper: PMC11999880 (part 2 of 3)
Gene lists read by software from the paper's tables and supplementary files (Rummagene). Names were converted to human gene symbols, whatever the organism studied; row order is not kept.

Column: CAC2-45-433-s001.xlsx-Suppl_Table_S4-Supplementary_Table_S4_Differentially_expressed_protein-coding_genes_in_matched_LNM_compared_to_primary_OSCC_FDR_0_05_log2FC_1
Genes (1686): KRT16 TPPP3 SBSPON MS4A4A CDO1 TMEM200C LYPD3 EPYC CCN5 CYP27C1 LELP1 PLAC9 SDCBP2 IGSF9 ABCA9 RNF150 SPINK13 FXYD2 CDSN KLK11 TSPAN11 OR2T11 SPRR3 MYO15B DSG1 CIMAP2 CD8A KRT1 XCR1 IPCEF1 GIMAP6 IL38 FAM25A MYRIP SOX15 CADM3 CYSLTR2 CYSRT1 ARHGAP20 CD5 PAEP CD48 WDFY4 AKR1D1 AOX1 PGLYRP1 BTK ANKRD55 PNMA8B BDKRB2 ELF3 XPNPEP2 PLA2G4F ATOH8 HLA-DOB ANKRD44 SHISA2 TSLP CCL20 VWDE ENTPD2 PCDH9 C16orf54 MB ITGAL C4B AREG PHOSPHO1 ALOX15 GALNT16 HOXD10 GMFG TMEM184A TIMP1 GDF3 PALMD KCNAB2 DPPA4 ITM2A KRTAP9-2 S100A8 GPLD1 PNOC LAMB3 OLFM1 TIGIT TSPAN10 HLA-DMB PDE6B FXYD7 GRB7 CD300LG HLA-DPA1 SLC26A9 TNFSF4 TMPRSS11F KCNJ5 SFRP4 HSPA1A F2RL2 TBX21 ADAM28 CD84 LRRC2 GASK1A GIMAP5 WNT5A CALY LRRC31 BFSP2 FGF7 NTN1 IL23A HR TPD52L1 KRT28 CLSTN2 FRMPD3 TTYH1 TM4SF1 ZACN CD3G TPH2 GABRE MAN1C1 CAPNS2 NKPD1 EVI2B CGREF1 PI16 PDE3B COL4A3 TNN SLC40A1 ZSCAN18 CSTB CLEC4M ARHGAP4 QRFPR RPTN TKTL1 CHL1 BDKRB1 OCA2 NRIP2 RBBP8NL SHISA3 ARSJ KRT73 ATP4A PGLYRP3 BMP2 CD200R1 KRT17 ADGRF4 NLRP11 CEP85L LONRF2 PLD4 DUOXA1 MS4A6E FOLR2 FCGR1A GOLGA8K AP1M2 SCG2 NSG1 ADGRG2 GPA33 NMUR1 C2CD4A MATK CROCC2 TPPP TSPYL5 DSG3 RIMS2 CALML3 KCNH8 CLVS2 NPHS1 SOX2 MEGF10 CIITA FAM110C BNIPL GSTO2 TNFSF8 SNAI3 SCIMP ERMN PHLDA2 SYN2 CD74 CYP39A1 GJB6 RNFT2 SCNN1G C7orf78 CD8B MGP PTHLH CCND1 GSPT2 PPL VAV1 LRRC26 SOWAHC FUT6 ADCY5 TJP2 CD52 ALDH3B2 CD207 VPREB3 NDRG1 FBLN5 MYEF2 LAT DNAJB1 PLN HTR7 GZMM PROM2 PSORS1C1 SACK1C EOMES AVPR1B ATP10A S100A2 DSCAML1 C2CD4C CYFIP2 NR2E3 ADRA1A PLAAT5 HAS3 ITGAD CARMIL2 CACNA1I GLP2R NLRC3 TRAF5 LMX1B BANK1 CCDC152 CLCA2 WFDC12 CLDN11 VASH2 LY6D VIPR2 ITGB2 CHRNA2 ZNF439 S100A9 PROK2 CCDC170 ARHGEF6 B3GNT4 TMEM150C KCNG2 PRRG4 GJB5 RARRES2 GPSM3 KLF5 SLURP2 EHF TDRD15 ITK PRG4 PARP15 NLRP4 SERPINB13 CCR5 CYP4F22 TXK SULT1C2 KCNA3 SASH3 ZDHHC2 EVL ALDH3A1 NELL1 SMCO3 SDR9C7 PLSCR2 SP8 RBMY1A1 DEFB4A FCHO1 FOSL1 PAH GRHL1 SELL FLT3 EVPLL DOK6 DOCK2 SLC7A10 ESPN ASPG CD3D CFAP96 RIPK4 MAP7 IL21 C1orf74 PCDH15 EMX1 DLX2 RAPGEFL1 CD163 OVOL2 FRZB PPP4R4 VCAM1 ESRP2 BACH2 SRSF12 CILP ALDH1A1 ULBP2 SNX22 BPIFB4 OR4D1 IRF8 NKX2-8 COLQ S100A14 PDK4 GPR31 PLD5 ABLIM2 WAS RNF222 VTN RDH16 JCHAIN CLEC4C KRT78 IKZF1 AOPEP RETREG1 HLA-DPB1 ZYG11A GNG7 IFNB1 SLCO6A1 WFDC5 SORCS3 CETP GLTP SERPINB4 FMO2 SIAH3 RGS13 PPP1R14D OR2T2 TGFBR3 FAT2 CCNI2 NKX1-2 RNF223 UPK3B NLRP6 IL2RA ANKS1B PDGFRL ZAN PTPN7 ADGRF1 GYPC FAM180B RHOD SLCO2B1 CNTN4 ALPP CRYBB1 SARM1 ARHGEF4 CXCR3 ICAM2 PLEKHD1 SHISAL2A MAB21L4 SYNDIG1 SLC2A5 ABHD1 PGA4 HCAR3 SLC13A4 OMG SERPINB11 GRIN2B CXCL17 RNF125 HLA-DMA NNMT HBA1 LIFR PLA2G2F CYP1B1 PDGFD GFRA1 C22orf15 RERG PCDHA6 TSPAN32 KIAA2012 POPDC3 IL22RA1 PNMA8A SLC6A16 NTRK3 PACSIN1 IGSF10 TMEM119 CCL14 RAB33A ZNF157 CD164L2 SLCO1B3 KRT4 HSPB1 PLA2G2C PNMA3 TRIML1 PF4V1 OPN1LW LGI2 DTX1 IZUMO1R HES4 P2RX5 LIX1 F12 P2RX1 HLA-DOA DAPL1 PLA2G2A TTC16 TRARG1 TMA7B ENPP2 CHI3L2 OR2T10 BLK TMEM278 ENTHD1 ZAP70 EPHX3 IL17A KCNK15 KCNJ10 SLC6A2 IL36G KLRK1 PDE1A SNX20 AKR1B15 DUOX1 SUN3 ID1 RS1 IQGAP2 SCYGR3 HAAO CD38 CYP4F11 HYAL4 C12orf42 NRROS RNASE7 S100Z WNT1 GRB14 TOX PTGER3 APCDD1 ZNF853 EDN1 CLEC2D NR2F1 DPEP2 ATP2A3 GZMK CCDC198 LILRB4 ACSM3 RBMY1J CCDC177 JAK3 AURKC C6orf132 LY86 S100P SCN11A PCDHGB1 OVOL1 PDZD4 CRTAM LEF1 NFE2 GPR55 SERPINF1 CCDC141 CTAG2 CCR6 LDLRAD4 B3GAT1 FGF19 NEXMIF C4BPB ALOX12B MPEG1 SELENBP1 SLIT2 CFAP95 S100A12 TENM2 PAK3 GPR37L1 SLC5A12 CBX7 LPAR3 KRTAP1-3 JUP C6orf141 SRD5A1 WNK4 NKG7 SULT2B1 FXYD3 GRIN3A RNASET2 CEACAM19 ARMH1 PERP TGM1 SPRR1A KLRG2 GZMH FAM216B JPH4 CXCL6 CHRDL1 SERPINB10 ST6GAL1 AICDA RAB27B PRSS8 FOXN1 IL36A B3GNT8 C1orf210 C1QL2 PAQR5 ACSM5 ZNF208 FBXL2 DEPTOR CDA UNC13C ZPBP2 RNF224 PRR5-ARHGAP8 ASMT ZNF671 IL36RN HBA2 TMPRSS2 FBP1 GSDMC ARRDC5 HAVCR1 LCNL1 GJB4 IL20RB TENT5C SULF1 RNF157 CEACAM21 ENDOU A2ML1 COXFA4L3 PPP2R2C FAM25C VCX GJB2 APBB1IP CXCR5 TCN2 RCSD1 IL16 OR2C1 POMC SAMD11 EPHA3 ARHGAP15 AARD SLC14A2 IL21R SMPD3 ATP1A3 ATP6V1G2 STAG3 LAX1 HYAL1 DPT FAM240A ZNF483 EFNA3 ZNF135 STYK1 LIMD2 S1PR4 TRIM29 KLRB1 PLEKHG5 SARDH CLU CKMT1A CUX2 ART4 FAM184A C11orf21 PYHIN1 RAB39B DENND2C IRF4 GAST PCDHA11 SPRR2F COCH EPN3 MYOM3 CLNK DENND5B ACAP1 FGF23 HBB PPIAL4G CD27 BICDL2 FAM177B NFATC2 MYH11 CNFN CELF2 CABP4 DSC3 CNKSR2 FHIP1A OSM CAMK4 COL4A4 UNC5C SPATA31H1 LIPE KRTAP9-9 IL1A DNAJC5B CD9 HSPA1B CYP24A1 UPP1 FGFR3 TESPA1 IGSF3 BTN1A1 DNAH1 PDCL2 KHDRBS2 RGL4 CNR1 RIPOR2 PPARG PPP2R3A RAB3C LEMD1 GPR18 PSMA8 SLC9C2 ANGPTL5 MAT1A LSAMP SLC24A2 KCNH2 TUBB4A RHBDL2 APOE GRHL2 AMPD1 PTPRC PCDHA3 COLEC11 NCR3 ABCB1 IL24 PLCB2 LAMP5 NAP1L3 SPRR1B GDPD2 CCL25 ARHGAP9 TSPAN8 FCRL3 ACKR1 KRT35 RGS7BP KRT72 PTK6 CD72 IL17F DLG2 KANK4 COL4A5 ALOX12 MGAM ZDHHC15 SPRR4 IL11 LRRN1 LRRC4C ITGBL1 NR1H3 CASR SCGB1D2 TGM5 INMT PIP5K1B ASXL3 NETO1 ACSS3 GP1BA CA8 RHCG CXCR1 EPCAM PROKR2 NR1I2 FOXG1 LCK TUFT1 TNFRSF13C ADAMTSL3 PAX5 CXCR2 LYRM9 GTSF1L BRINP3 TRABD2B ITLN1 INSM1 CXCL13 GRAPL SH3RF2 CELF4 LRRC38 HOMER2 CYP2J2 KRT36 ELAPOR1 CACNA2D2 ZIK1 ALX4 DGAT2L6 CR2 PIK3CG CCL19 TNFSF11 KRTAP4-7 NXPE4 ANKRD60 ZNF280B EREG TACC2 KLRC4 HCAR2 CD1D ODAM SLC5A10 PIK3IP1 CENPV SBK1 PCDHA7 DENND1C SLC28A3 C7 LTB4R VSIG10L SCT MALL SLC6A11 CXADR TTC22 RIC3 PRODH FABP9 ERBB3 TAGLN ADH7 SOX21 MIXL1 FBXW10B RAMP3 SERP2 CCDC69 C6 SHOC1 ONECUT1 ZBTB16 TMPRSS11B KLK12 FCRL6 NR3C2 KIRREL2 HCAR1 ENTREP2 INPP5D ASPA PATL2 NEFH ABCA3 LALBA TNIK KRT14 AKR1C2 NIBAN3 CRHBP CLDN17 ANXA1 SERPINB1 LRRN4 USP2 HBEGF APOBEC3H NRARP KLRD1 DPYSL4 HSPA4L HMGCLL1 AKR1B10 PI3 ZNF80 PKDCC TBX5 IL10RA ARHGEF16 LCE3E SOX8 NRG2 CTSW ZCCHC18 MAP4K1 ZNF154 ZC3H12B KLHL33 IL2RG AOC3 PCDH11Y PCDHA13 XKR4 C1QTNF3 COL19A1 SLFN12L PRDM9 TCF7 GRIA4 LYL1 TLR7 SPAG8 SMIM35 GPR171 WNT4 MYO3A TEKT4 MLC1 SUSD3 ABCA13 PEG10 ABCG4 SLC4A4 SLC22A31 GABRA3 NQO1 LHX8 RTP5 RND1 DMRT3 ARHGAP45 PLA2G2D AMY2B NIPAL4 GRHL3 CD1C SEPTIN1 ESR2 AIF1L ABCB4 OTOA LGALS2 TNNT1 KCNK12 CHRM1 ADAM22 PDE1B RFPL2 OR56A1 P2RY10 CD244 JAKMIP1 CXCL8 RAI2 HHEX MKRN2OS LCE3C SPATA13 OBP2B FGD3 GPIHBP1 PPP1R14C KLHL14 WNT8B SSTR3 SEL1L3 ST8SIA2 SIGLEC8 ZC4H2 KCNAB1 TACSTD2 CRB3 MUC21 IL17C TMC1 KLHL32 EVPL KRT6B CXCL12 MYO1B FGD2 ALOXE3 UCP2 PDZK1IP1 GAPT DEFB4B BTLA TRIM50 MARVELD2 PITX1 PRND PODXL2 PGLYRP4 P2RX2 ASRGL1 PITPNM3 PCDHGC5 KRT75 HTR2B HP ENPP3 CD19 SPINK7 ACP7 AHNAK2 NRG4 PLAC8 ARHGEF37 FCRLA DUOX2 CWH43 MAP9 ESYT3 PRSS35 ARHGDIB MGAT4A ACHE PRSS27 PTCRA ZNF804B NTS PARM1 MISP FSTL4 ANXA3 SELP TNR LCE3A HEPACAM SACK1B SPN CD2 GPRIN2 PTGS2 GLB1L2 TRAF3IP3 PLCL2 HAP1 TTC24 ENKUR SP140 HECW1 SIT1 DRC2 AGTR1 GPR174 HES2 ADA2 IGFBPL1 ECM1 GNMT SCGB2A2 KLRG1 TP63 MMP3 GALNT8 RBP4 KRTAP4-4 KRTAP24-1 CBFA2T3 CACNB4 CCKAR KCNJ18 PLIN1 LCE3D MCHR1 CNGB1 OTOP2 SEPTIN6 ABCC9 CST2 RASSF2 AQP3 CBLC ANK2 FXYD6 NPTX1 JPH1 RBP5 SCUBE2 CD28 IKZF3 SPRR2G NPY5R BEND5 CYP2S1 TMEM72 PPBP HEPHL1 CHDH SLC43A1 MAOB OTX1 GATM RAB38 TNFRSF17 NECAB1 HOXD11 EBI3 KLK8 ARTN ATP1A4 TNMD LHX9 PKHD1L1 HOXC12 EPGN ATP6V0E2 LYPD6B FABP5 BLACAT1 C1QA MT1A MEF2C NOL4 SAMD3 RASAL3 MAGEC3 DSP RGS20 CYP4F3 C1orf105 CYP2C18 CA2 KRT37 RASGRP2 STMN2 TIMD4 MS4A1 FDCSP SH2D1B ZMAT1 RAB25 ADIPOQ GLCCI1 AMIGO1 CCR7 UBASH3A PLA2G4E PTPRT TMEM170B TREX2 SERPINB2 SCG3 HMGA2 BCL2 GPR15LG ZNF43 TRPV3 MSMO1 ECRG4 MVB12B SHD HFM1 PCBP3 SDR16C5 SDC1 FCRL2 ACOD1 CERS3 HSD11B1 SERPINB5 UGT2B17 HVCN1 TNS4 KLHL31 EXTL1 HCST TEX101 KLHL6 KRT3 CBARP SMOC2 ENPP5 USP44 TRAT1 SIRPG ACAN SLC12A3 MMP23B MACROD2 STAP1 NECTIN4 CD3E ARMH2 C3 TMEM156 NEIL1 GHRL AIRE ELN TSSK1B SCNN1D PEG3 SPNS3 CD96 DLX3 CNR2 FABP6 FAM153A C1orf116 C2orf66 LMOD1 NUGGC MRAP SLC39A2 NBEA GJA1 SHISA8 IL20 KRTDAP LGALSL KRT6A TMDD1 FERMT3 WNT7B GAGE2A BEND4 CLDN7 PDCD1 GYPE SLAMF1 POU2AF1 DEFB105A CRACD IGF1 ADAMTS8 CYSLTR1 RAP1GAP TMEM54 EGFR IGSF22 FUT3 ARG2 MT3 TMEM176B ADGRG3 MPO LAIR1 HPR CLIC2 SLC52A3 ZNF831 FUCA1 MOGAT2 FAM163B POPDC2 KRTAP26-1 BARX1 MAST1 SLAMF6 NPY1R LY6G6C CFAP144 VWA5B1 PCDHAC2 ENPP4 TMEM272 OXER1 ABCD2 TSPOAP1 PTGDS L1TD1 CD37 CD302 OGN CR1 OTC FAM78A IGFLR1 GPRC5A TUBAL3 SPRR2B SPRR2E DCD RBMY1E ABCA12 TLR10 VSNL1 RNASE2 LTF PLA2G4D DMRTC1B DNTT IQCM KCNS3 PLCXD3 RIMS4 KDF1 DQX1 PIK3AP1 LRRC75A CMTM2 GPRASP1 TMPRSS11A TFAP2A MYO3B ST6GALNAC6 HTR3A COL28A1 NUP210 PPP1R16B S100A7A GPR85 SLURP1 SIGLEC11 DPEP1 ZNF540 ADGRG5 ABCA6 TESC TMPRSS4 RBM11 BARX2 LCN10 ADH1B DSPP C11orf87 DEFB1 GABRG3 RARRES1 TPRG1 LTB OR4C6 DMRTC1 HMCN2 GIMAP1 GNA14 FAT3 PLA2G5 LILRA4 PCDHAC1 CDS1 MARCHF1 TMEM238L ADAMDEC1 IQANK1 OR3A2 SMCO2 CSAG2 ZNF750 KRTAP3-3 RASSF4 NECTIN1 PRR9 HES5 RPS6KA6 FCRL5 TSPAN33 RAD51AP2 SERPINB7 VSX2 MASP1 KCNA2 C4orf50 TPPP2 IQCN SNED1 ELANE GRM7 SLITRK4 RDH8 PCDHA10 CCNP PSORS1C2 EGR4 HTR6 OR52N4 TBC1D10C CSTA CILP2 ACOT11 FCER2 PSTPIP1 GIMAP4 G0S2 CORO1A GOLGA7B MILR1 ATRNL1 TMPRSS11E TMEM163 CYP27A1 FOXI2 CRABP2 CCL16 ZNF582 ALDH5A1 GBP6 TREML1 CLDN4 ITGA4 CRIP3 GLP1R CRYBG2 APOBEC3A IL36B ARHGAP30 FASLG MTMR8 FER1L6 KPNA7 AFF3 CD247 CD180 BAIAP2L1 MAOA CLEC4G C4A ERICH5 CDH8 C14orf180 SLAIN1 PTCHD4 RAB37 CLIC6 SLC2A1 SACK1A KRTAP3-1 P2RY14 APOC1 SPATC1 MMP1 SLC7A13 ERFE CTSV SMIM43 VSIG4 KCNB1 SLC14A1 TINCR NOTUM LTB4R2 ADRA2A P2RY12 SCNN1A SPRR5 MFNG KLRF1 FAM221A KCNK7 TMIGD2 PLEKHG6 IRAG2 CD40LG CD160 SPIC XCL2 USH1G RAET1E RBP7 P2RY8 PNPLA7 MEOX2 TMC8 CLEC10A PTGIS YPEL1 ANGPTL1 PTPRZ1 RTN1 PTPRH NDRG4 CXCL1 FCRL1 PIM2 RNF225 NIPAL1 IFFO1 TNFRSF13B SPRR2A C3orf52 CXorf49B FERMT1 LOC122455342 RAB3D MGAT3 RARG PCOLCE2 MARCHF3 TMEM253 S100A16 FLRT3 RHOV CLEC9A SOX11 GIMAP7 S100A7 GPAT2 ZNF626 PKNOX2 ZNF727 EMP1 KRT31 AQP4 MPZL2 SH2D1A KRT80 SFN APBB1 SLPI TMT1A HAO2 PRSS22 RGS22 RASSF10 SERPINB3 FAM25G SH3GL3 CRB2 PARVG ISL1 SHROOM2 TMPRSS15 ASCL4 GP5 NMU THEMIS KRT34 SIDT1 PLEKHN1 ADGRV1 SKAP1 RPL3L SLC44A5 DTHD1 RANBP17 TDRD10 EPHA2 NAALADL1 PRKCB SLC1A2 DMKN IZUMO1 PDE6G CLEC20A CDH16 GDF7 DNAH8 RHOU DCLK1 P4HTM TENT5B UPK3A ZNF737 FCRL4 IL1RN ALKAL2 KRT26 KEL KREMEN2 CD33 KRT15 SOWAHD AKAP19 B4GALNT3 TTC39A TM4SF19 CYBB TIFAB PLA1A KCNK1 IL33 MYMX TMEM176A NHSL3 WDR86 RENBP CCR9 ERVMER34-1 PCDHA2 RAB42 SLC32A1 GPX2 NPNT BTNL9 TFEC GSTM5 TUNAR LBP CD79B WFDC1 ATP8A1 GPRIN3 TMEM79 INSL3 BEX1 VSTM2L IRF6 ANKLE1 AOAH HSF5 TSHR CLCA4 FCMR CORO2B CELSR2 CLEC17A SPIB KRT5 ASCL1 CXCL3 DSC2 NPY2R MLIP ZSCAN31 KIAA1755 SLC10A6 TMEM45A USP43 PLEKHB1 FFAR2 FGF10 CD4 CDC42BPG EPX WSCD1 HSPA2 ZNF835 MRO WDR72 SLA2 PLA2G3 NCKAP1L F2 P2RY2 IL17REL CCDC160 MYL1 SLC46A2 CXCR4 KRT6C EDNRB CD6 GRAP2 HCLS1 CCR2 KCNS2 ABI3BP PAX9 ADAMTS10 CD79A GDF6 BIRC7 SPOCK2 NME9 TCL1A MXD1 CGN KLK5 CD22 MAL2 ESRP1 MAB21L3 MS4A4E H1-6 ASPNAT N4BP2L1 COL26A1 THEM5 EPHB3 GAS7 FOXE1 PCDH11X CD209 CKMT1B CSAG3 AKNA TMEM132C CR1L ZC3H12D ACOXL NME1-NME2 GSX2 CPNE5 TMEM132E TRIM16 KRT13 PRELP KRTAP4-3 PASK SOWAHB RAET1L GFRA2 SELENOP ACSL6 KRTAP4-12 SCML4 HOXB2 IL1B SLC35F4 LYPD5 IVL IFNE MARVELD3 NPPC NHLRC4 LAMC3 CRCT1 SPRR2D CARD11 CD8B2 LY9 TMSB4Y SERPINA5 MEI1 SLC16A11 PPP1R9A ZNF474 OTUB2 CCR4 CRNN EPPK1 SBSN CIDEC SERPINB12 COMP SLC5A5 PTGER2 F13A1 SNAP91 FLI1 PCDHB14

Column: CAC2-45-433-s001.xlsx-Suppl_Table_S4-Unnamed_1
Genes (1671): TLR10 PCDHA2 NXPE4 APBB1 S100A7A IKZF3 CD5 ADGRF4 PARM1 ZNF280B AOPEP PLA2G2C CD52 NDRG4 CYP4F11 CYBB MATK GLP2R CCKAR HEPHL1 TMEM253 TM4SF1 MISP RTN1 OR56A1 MARVELD2 KCNS3 PGLYRP3 TMEM176A CXCL3 NME9 IGF1 PEG3 CCDC177 CRTAM PLD5 TNN CARD11 ASCL1 H1-6 OSM C1QL2 EFNA3 RAPGEFL1 NHSL3 LYPD6B PACSIN1 ALDH3A1 MYRIP TMEM132E KRT16 RBMY1J CD247 TMEM238L SCT SMPD3 ADGRG3 ALDH3B2 CD9 SOX15 FOLR2 CADM3 CBARP KRTAP3-1 TCN2 TRIM16 CCR5 TRAT1 SLURP1 OPN1LW CD79B FAM163B MUC21 KCNH2 AP1M2 TNFRSF13C KRT72 MS4A4A NPY5R ANGPTL1 OR2T11 RPS6KA6 RPTN SCNN1D SERPINA5 ART4 CTSV C6orf141 RNASET2 DMKN P4HTM P2RX1 BFSP2 TSPAN10 SFN HHEX TUBB4A KIAA2012 CLEC10A GPRIN2 S100A12 USP44 TM4SF19 KRT37 ZC4H2 CNFN GJA1 VSX2 SLITRK4 SBSN NETO1 SP8 NECTIN1 LGI2 CXCL13 DRC2 BTK HVCN1 ZNF135 EREG CROCC2 KRT14 GPR31 PLAC9 OTOA RANBP17 RAB37 IL33 PRSS22 IQANK1 CD19 ARHGAP4 P2RY14 CNKSR2 TACC2 TENT5C SLC5A12 TXK GPR85 CCR4 GYPC SNX20 OCA2 MYO1B ESRP2 DMRT3 ZNF835 SLC6A11 LAMP5 SLC46A2 AARD FAM78A BANK1 CCN5 AQP3 VAV1 CDO1 TFAP2A B3GAT1 FCHO1 ADAMTSL3 IZUMO1R CEACAM19 ATP6V0E2 ERICH5 DCD INSL3 SBSPON SLC43A1 SRD5A1 SSTR3 PTGER2 ESR2 KPNA7 SERPINB10 SPRR2G BDKRB2 TSPAN11 ZNF831 KRT35 KRT34 IL36G TIMP1 WNT1 C4BPB SP140 CD3E SERPINB7 CYP2S1 TP63 ALPP GSDMC PITPNM3 RIMS2 TMEM156 VSIG4 IL10RA CLCA2 ZPBP2 FCRLA OTX1 SHISA2 PLEKHB1 KRTAP9-2 ACOT11 AVPR1B ARHGEF6 NRG2 SLC1A2 SH3RF2 RHOU TRARG1 LCE3C KLRC4 SHD SOX8 GPR171 PTPRZ1 GZMK TIGIT FOSL1 KIAA1755 TEX101 SPNS3 NCR3 IL11 PROKR2 GFRA1 ELN LDLRAD4 ADAMTS8 GP1BA RFPL2 CD37 TNFSF4 PDZK1IP1 IL38 PODXL2 RASSF4 PAEP APOC1 SLC22A31 PTPRT IL24 CLIC6 DMRTC1 PCDHB14 ENTHD1 ANKLE1 DTX1 CLDN17 ZNF804B IL2RA IFNB1 OMG KRTDAP SHOC1 PPP1R14D EVPL KLF5 S100A7 USH1G NPY1R P2RY10 PRG4 HP SPRR1B SLC39A2 MILR1 CCDC69 NR2E3 GSTO2 TDRD10 MAL2 KCNK15 EDNRB ITK KRTAP4-4 ARHGAP30 SLC6A16 RGS13 ISL1 TSPOAP1 TTC39A ACSL6 PRRG4 S100A2 TSPAN8 TCF7 SPIB SDR16C5 EPHA2 MKRN2OS FGD3 PIM2 WSCD1 FCRL6 ENPP4 PCDHA10 INSM1 MARCHF1 ITGB2 TJP2 LILRA4 INMT IQCM KRT6C TRIM29 FGFR3 BTNL9 BEND4 SAMD3 CACNB4 LRRN1 FXYD7 IL1A RASSF2 ASPG ZNF43 PKNOX2 GPX2 KCNJ10 C22orf15 SACK1B RAB39B PTPN7 P2RY8 MAST1 NECAB1 LTF WFDC12 C4A HSPA4L MAT1A NBEA RBMY1E CSTA RAP1GAP BNIPL RARRES2 COL28A1 SLC5A5 LCE3A TIMD4 SMOC2 GMFG DUOX2 RNF125 DUOX1 CXCR1 MYH11 PROM2 PLN CCDC170 CKMT1A OBP2B CLDN7 RHOV THEMIS PLEKHG6 KLRB1 GLB1L2 RGL4 ARMH1 ZNF750 PTPRH SEL1L3 VASH2 NNMT UNC5C SASH3 AMIGO1 PLD4 PYHIN1 RIMS4 KCNA3 NAALADL1 NRG4 APOE FOXI2 SMIM35 F12 SLC14A2 FGF10 MGAM RNF222 PPL C3orf52 GP5 KRT13 GABRE SLA2 NLRP6 DENND2C SCIMP MMP3 CIMAP2 ZC3H12B AKNA PDGFD KRT80 SLC13A4 TMPRSS15 SLC5A10 SCG3 MVB12B CYP27A1 GLP1R KCNH8 PHOSPHO1 CST2 NTN1 APCDD1 ABCA13 OR3A2 NECTIN4 FXYD6 UPK3B CXCL8 CD160 SCG2 RNASE2 EDN1 FBLN5 PAX9 RAB27B IL17C CYP2C18 FDCSP FGF7 CYSRT1 IL17REL KRT5 ABCA9 CYFIP2 HCAR3 CARMIL2 HOXB2 GDF3 RBP5 SKAP1 CGREF1 HBA1 ARHGAP45 HOMER2 TNMD C11orf87 FLI1 TMDD1 CRYBG2 OR4D1 KRT28 C6orf132 S100P TMEM45A ARHGAP9 SELL SCNN1A NCKAP1L RASAL3 PCDHAC1 CYP27C1 CACNA1I TTC22 IQGAP2 RAMP3 ZMAT1 TRIM50 FCGR1A CD164L2 ST6GALNAC6 SPATA13 WDR86 CYP1B1 FCER2 SPRR5 MYO3B ZSCAN18 DPPA4 DNAJB1 SCML4 JPH1 CALML3 UPP1 ACOXL PTHLH GPR174 KRT78 NELL1 IGFLR1 BTN1A1 CCDC198 CLDN11 FCRL5 KCNAB2 CD207 PKDCC WDFY4 LALBA HMGA2 SELENBP1 LONRF2 TPPP3 LCNL1 SLAIN1 TMPRSS11A LRRC2 GOLGA8K HEPACAM PPARG ASRGL1 TMEM200C NKX2-8 APOBEC3A ZNF582 ATP6V1G2 GDPD2 LYL1 AKR1B15 LGALS2 COL26A1 CHRDL1 SARM1 EVPLL ODAM IL17A ZSCAN31 CXorf49B CASR TUFT1 IL36RN BMP2 NQO1 IL20RB HTR2B CRCT1 RBP4 PARP15 GRHL3 ABCG4 GRAP2 CCL16 ABCA3 PGLYRP1 LAMC3 FERMT3 MYOM3 PDK4 FGF23 ADGRV1 CA2 ITM2A TRABD2B GRAPL XCL2 RAB33A ARHGAP20 ENKUR AOX1 SOWAHB PTGS2 ADGRG5 MXD1 RNF224 TUNAR ZIK1 NTS RNFT2 CALY EBI3 NPHS1 SLC7A13 PAH KCNA2 CD3D IL36B ACSM5 NRARP OVOL1 CNGB1 LIX1 DNAJC5B S100A8 TMPRSS4 AOAH CD300LG ADAM28 PCDH11Y MEF2C XPNPEP2 ACSS3 RHBDL2 CD209 KCNB1 CDSN SLCO6A1 IL2RG ADRA2A SNAI3 PLA2G4E ADCY5 AICDA CYP2J2 CYSLTR1 ST6GAL1 TMEM176B SLC16A11 ATP8A1 FSTL4 BLACAT1 MOGAT2 SFRP4 CD4 EPHA3 SLURP2 GABRA3 MGAT3 PITX1 WFDC5 DTHD1 RARRES1 FRZB FGD2 DNAH8 GPR18 AIF1L SPRR4 L1TD1 PDCL2 GJB5 KLRF1 PLA2G3 GPA33 IKZF1 FAM153A PCDH11X VPREB3 PALMD GSTM5 TMEM54 CCR9 GPR37L1 CD72 KCNAB1 PCDH9 ENPP2 ARMH2 DLX2 ZYG11A RCSD1 PDE6B GSPT2 ABCA6 DNAH1 LMX1B PRSS35 CLEC4C MTMR8 PLAAT5 DSG3 TPRG1 PLEKHN1 RBBP8NL DEFB4A ABCB1 JUP LRRC4C TBX21 CDS1 TMC1 KLRG2 SCYGR3 CDC42BPG PNPLA7 ANK2 ERBB3 STMN2 GABRG3 CD244 ESRP1 FABP5 NOTUM KRT4 PI3 SBK1 S1PR4 RNF223 POPDC3 CR1 RPL3L GNMT NOL4 YPEL1 KRT75 SERPINB3 TRIML1 MGAT4A VIPR2 HAVCR1 DMRTC1B HAAO GAGE2A TMC8 SCN11A NEFH SIT1 CEP85L ZNF483 CNR2 CD28 KLHL14 COL4A3 RAD51AP2 SORCS3 AKAP19 ERFE CBX7 ZBTB16 GHRL UPK3A VWDE MYL1 MALL SERPINB4 MAP7 RGS22 ACAN B3GNT8 ANKRD55 CXADR CHDH HBA2 KLRK1 CRACD PPP1R9A RAET1L CILP2 ADAMTS10 HES5 BEX1 ID1 TMT1A XCR1 CLU KRT3 ELF3 CYP4F22 SHISA8 DSP P2RY2 ARSJ SLC44A5 ABCA12 CPNE5 CXCR3 PTGDS ANKS1B ENTPD2 NUGGC MS4A1 KLK12 SMCO3 CLEC9A SPATC1 ACHE CFAP95 CD27 SUSD3 CD74 MPZL2 SMCO2 LRRC75A GBP6 EHF IL21 PLEKHG5 RERG PTPRC COLEC11 PRSS8 HR ESPN FOXG1 NHLRC4 CLEC2D OGN CCDC141 PGLYRP4 LIMD2 BEND5 LY9 CLEC4M SLC35F4 PLCB2 PEG10 ZNF727 SPIC ELANE NR3C2 LTB4R HCST SLIT2 MARVELD3 TRAF5 GRIN3A TNFRSF17 MAOB HTR6 TACSTD2 KRTAP9-9 ENTREP2 POPDC2 PERP FBXL2 TIFAB CTAG2 CD79A AKR1C2 COCH CCNI2 ARHGEF37 PLA2G2F FCMR PIK3CG SHROOM2 TNIK PPP1R14C DEPTOR ASPNAT PIK3IP1 SLC10A6 TNR CXCR5 CD33 HAP1 MACROD2 FHIP1A A2ML1 CRABP2 PLA2G2D ZCCHC18 IRF6 WNT7B ABI3BP SLC28A3 CKMT1B SPRR2E P2RX2 TGM5 ARHGDIB CCNP ZNF208 LAT MPO FLRT3 SPRR2D TTC16 SLC6A2 ACKR1 FUCA1 FAT3 NIBAN3 MEGF10 CR1L CXCL1 VTN RGS20 CHI3L2 CCND1 ENPP5 ITGAD FAM25A FAM177B KIRREL2 TENM2 LYPD3 CCL19 NKPD1 NDRG1 SYNDIG1 CLSTN2 MAP4K1 IGSF3 TUBAL3 GPRC5A CLEC20A HAO2 MCHR1 IL1RN RNF150 SERPINB5 C1orf74 LAMB3 COLQ GAPT EVI2B NEXMIF ABHD1 DPEP1 SLC2A1 COL19A1 EMX1 HBEGF WNT8B WDR72 S100A14 MT3 B4GALNT3 FABP6 KLRD1 SELENOP TNFRSF13B PCDHA3 PLA2G2A SLC7A10 CLEC17A TSSK1B SYN2 SARDH BIRC7 DLX3 PLA2G4D RDH16 PASK FFAR2 PPIAL4G CLVS2 CD8B2 CD302 TMEM170B PLEKHD1 CAPNS2 EPPK1 CRNN DENND1C PCOLCE2 SHISAL2A MYEF2 ALOX15 BAIAP2L1 PRSS27 DPYSL4 FAM184A GNG7 CD48 MB LPAR3 ALOX12B PPP1R16B BRINP3 RENBP BPIFB4 CSTB COMP CXCR2 ATP1A4 HMGCLL1 P2RY12 CRHBP WNT4 RHOD ALDH1A1 KCNJ5 NRIP2 RAET1E RETREG1 CCDC160 MAB21L3 PDE3B CGN PAK3 HSPA1A ATP10A KRT31 PSORS1C2 MGP CABP4 AGTR1 RAI2 NRROS SERPINB11 ASCL4 ZAN GPRASP1 ICAM2 C6 FER1L6 DEFB4B CD84 TDRD15 KRT6A SLC2A5 LTB4R2 KEL ACAP1 KLK8 IGSF22 CRB2 ITGBL1 LAX1 CHRM1 PSMA8 BTLA B3GNT4 HECW1 JCHAIN GRM7 IZUMO1 TMEM184A PTGIS CYSLTR2 PIP5K1B ARHGEF4 JAKMIP1 IRF4 CD96 VWA5B1 C1orf105 FAM25C DAPL1 PRND LY6G6C DLG2 DPEP2 PNMA8B CFAP144 S100Z SACK1A HBB SLFN12L TBC1D10C AKR1B10 RASSF10 ZNF157 IL22RA1 SLC26A9 FRMPD3 LCN10 PLA1A ARRDC5 CELF4 TGFBR3 PTK6 C14orf180 USP2 SELP SLC12A3 TBX5 DNTT KCNK7 SMIM43 HSD11B1 MYO15B RS1 GJB2 TPH2 RAB3D GLTP SLC24A2 ZDHHC15 LCE3E FAM180B KLRG1 OLFM1 EPHX3 ZNF671 HES4 TNFSF11 P2RX5 HCAR2 FERMT1 OR2T2 TMEM272 ASPA SACK1C CXCL17 CEACAM21 TMPRSS11B KREMEN2 JAK3 SDC1 GIMAP6 EPHB3 WNT5A ABCB4 FABP9 TMIGD2 EVL GYPE FXYD2 ADIPOQ ALOX12 PNMA8A PDE1A GPAT2 CD200R1 TMSB4Y CXCL12 VSIG10L HOXC12 GPLD1 ARTN ZNF474 SLCO1B3 HTR7 CELF2 EGR4 CD3G NEBL C3 CACNA2D2 PSTPIP1 SPRR2B NPNT SH2D1B C7 FASLG PLSCR2 ADRA1A MARCHF3 LBP CRYBB1 KRT26 GPRIN3 TSPYL5 C16orf54 HMCN2 PDCD1 CD1C RND1 IQCN ST8SIA2 MEOX2 ADA2 TSPAN32 SOWAHD TMPRSS2 ECRG4 SERPINB1 IVL GTSF1L POMC UBASH3A OR4C6 FAM110C AMY2B ZNF737 HOXD10 SOX21 ANGPTL5 COXFA4L3 SCGB2A2 PPP2R3A KCNK12 CYP4F3 CWH43 GALNT8 MAOA GALNT16 CYP24A1 DGAT2L6 GIMAP1 ZDHHC2 CIITA IFFO1 PARVG GPSM3 GDF7 TKTL1 PI16 HES2 IGFBPL1 GZMH TOX RAB38 C4orf50 NLRP11 TMEM163 SNAP91 CETP RIPK4 DEFB1 KLHL33 LEF1 GRB14 AREG FMO2 AHNAK2 AURKC NR1H3 TGM1 IL23A PNOC ANKRD44 DQX1 SLC52A3 SHISA3 FBP1 STAP1 ZACN SIAH3 CD40LG CXCR4 SLC14A1 PDE6G MRAP PPP2R2C PCDHGB1 ITLN1 MFNG SCNN1G OR2T10 KRT1 TNFSF8 CHL1 CD8B FAM25G PTCRA SRSF12 KANK4 C1QA PLA2G5 FOXN1 KRT15 LMOD1 CCL14 SLAMF1 PTCHD4 TTC24 LY6D LRRC38 CSAG3 G0S2 SPRR3 ZNF439 HPR IL36A STAG3 RNF157 CCDC152 IFNE CORO1A CLDN4 ECM1 FAT2 MMP23B PNMA3 SAMD11 DSCAML1 DENND5B TFEC LRRN4 ENPP3 SLC32A1 KRT17 PRELP PRR9 ADAM22 BARX2 F2RL2 ASMT THEM5 SIGLEC11 LRRC26 MASP1 IRAG2 RGS7BP NR2F1 C1orf116 HSPA1B EOMES PSORS1C1 KLHL6 TSLP N4BP2L1 CIDEC SH2D1A PHLDA2 CLIC2 UGT2B17 TENT5B IL20 LYRM9 KLHL31 NIPAL4 ADH1B CA8 HYAL1 FOXE1 MLC1 FUT6 CNTN4 PCDHA11 CENPV OTC PF4V1 CORO2B MEI1 ITGAL LIPE NIPAL1 TLR7 ZNF626 EPX EPN3 OXER1 FGF19 TESC IL21R ARHGEF16 LILRB4 IRF8 BLK MAGEC3 SERPINB13 USP43 GPR15LG GRHL2 ZNF853 LSAMP GFRA2 CLCA4 KCNG2 KCNJ18 HCLS1 CD38 ERMN AIRE GLCCI1 MPEG1 C2CD4A ADGRG2 DOCK2 HSPA2 LCE3D ALKAL2 SNED1 PCDHA7 KLK11 AMPD1 FAM221A IPCEF1 SPATA31H1 GRIA4 APOBEC3H NFE2 CD2 FCRL3 NPY2R GSX2 CD6 AQP4 DUOXA1 SLC4A4 NEIL1 GRHL1 PAX5 SLC9C2 TREML1 ACSM3 SCUBE2 CLEC4G GATM GNA14 C4B GAS7 PKHD1L1 MS4A4E CCL25 CILP PCDHGC5 RBM11 TINCR RIC3 ZC3H12D LTB NKG7 CUX2 PCBP3 SH3GL3 ENDOU MIXL1 CCR2 SOX2 C1QTNF3 TPPP2 ALX4 GJB4 TMEM132C LELP1 MAN1C1 ULBP2 CD1D KRTAP1-3 HCAR1 DSG1 FBXW10B PPP4R4 RNF225 FLT3 F13A1 RBP7 EXTL1 EPYC FXYD3 POU2AF1 CXCL6 SLAMF6 NTRK3 CRIP3 NMU UNC13C ALOXE3 ZNF540 ATP4A PTGER3 ONECUT1 CERS3 SULT2B1 TMEM150C SPAG8 HOXD11 LGALSL PCDHAC2 NR1I2 SPOCK2 TAGLN OTUB2 OVOL2 SPINK13 RBMY1A1 MS4A6E OR2C1 MYO3A HAS3 MAP9 GPIHBP1 CD22 RHCG NLRC3 CCL20 TPPP FAM216B ATOH8 ATP2A3 IL16 SNX22 LYPD5 KRT36 BDKRB1 S100A9 SULT1C2 HTR3A DCLK1 OR52N4 FUT3 SERP2 RIPOR2 COL4A4 MT1A TMEM119 SPINK7 TMEM72 DOK6 PGA4 SDR9C7 ASXL3 TMPRSS11E F2 GIMAP4 KRT6B MRO JPH4 KLHL32 LHX8 SOWAHC VCX C1orf210 LHX9 PDZD4 ANXA3 PATL2 SUN3 RAB25 CDH16 TESPA1 CMTM2 TEKT4 ABCC9 CBLC CCR7 SIDT1 ADGRF1 ARHGAP15 HYAL4 TNS4 EGFR AOC3 RFLNA SERPINB2 C11orf21 EMP1 LCK SPRR1A NPTX1 HSF5 SEPTIN1 MYMX SIGLEC8 VCAM1 TCL1A ADH7 TMPRSS11F SOX11 C2CD4C GDF6 KLK5 CHRNA2 NAP1L3 FCRL1 NUP210 ACP7 ANKRD60 NFATC2 PLCXD3 IL17F PRODH C12orf42 FCRL2 PCDH15 RASGRP2 SPRR2A MAB21L4 TREX2 GASK1A CDA OTOP2 BCL2 NPPC PLAC8 LRRC31 ZAP70 ESYT3 RNASE7 C2orf66 IGSF9 FAM240A SPRR2F KHDRBS2 APBB1IP SERPINB12 BARX1 AFF3 PRKCB QRFPR PIK3AP1 CD163 TMEM79 SERPINF1 HFM1 HSPB1 ATP1A3 WNK4 CDH8 CD8A TRAF3IP3 ITGA4 ACOD1 CNR1 TRPV3 CYP39A1 CBFA2T3 GPR55 PRDM9 CCR6 PDGFRL MSMO1 CAMK4 KRTAP4-12 DEFB105A KDF1 VSNL1 VSTM2L GRIN2B FCRL4 IL1B STYK1 CFAP96 NSG1 COL4A5 MMP1 CSAG2 KRT73 EPCAM SLC40A1 ADAMDEC1 PLCL2 GIMAP7 PCDHA6 ABLIM2 PDE1B LIFR KCNK1 LY86 PAQR5 SPN CR2 WAS GIMAP5 S100A16 RDH8 SULF1 EPGN TNNT1 ZNF154 PLIN1 ALDH5A1 ABCD2 SDCBP2 KCNS2 TSPAN33 CLNK DSC2 DPT NLRP4 SCGB1D2 RAB3C TMEM278 RARG GRB7 AKR1D1 GZMM GOLGA7B ELAPOR1 PCDHA13 ARG2 WFDC1 TTYH1 ANXA1 TSHR RTP5 KRTAP3-3 SIRPG PROK2 LAIR1 PLA2G4F CTSW GAST XKR4 UCP2 RAB42 CELSR2 IGSF10 DSC3 SLPI BICDL2 SEPTIN6 NMUR1 SLCO2B1 CRB3 LEMD1 TPD52L1 PPBP ZNF80 MLIP BACH2 INPP5D GJB6 DSPP ATRNL1 CD180

Column: CAC2-45-433-s001.xlsx-Suppl_Table_S6-Supplementary_Table_S6_Differentially_expressed_protein-coding_genes_in_LNM-positive_compared_to_LNM-negative_tumours_FDR_0_05_log2FC_1
Genes (481): SSX2B EPS8L1 EMID1 KSR2 H2AB1 PNMA5 PTCHD1 IFITM5 SLC22A31 SCUBE3 C6orf58 DOC2A MARCO SLC36A2 C1QTNF9B PLD5 PGLYRP4 ADAM29 PRSS38 REG3A MYCN NLRP2B ARNT2 KIRREL2 HTR6 CHRNA4 HMX3 RNF212 RHBDL3 TRIM49C TUBB4A SYT14 CCL3L3 VIL1 LRRC55 ADAMTS16 GABRA5 WNT11 LIPK MFAP3L SPRR5 AADAT KLK7 SGCZ SSX5 PGAM2 PLAAT4 FGF4 TRO CNMD BPY2B SFRP5 RFX8 KRTAP9-8 IRS4 SLPI KCNJ3 PANX3 GCNT2 PAGE3 RFX4 MORC1 DNAJC12 DEFA1 OPRK1 LIX1 STK32B DMP1 PLPPR1 SPANXA2 ARHGAP40 LCE2D CLDN20 ITGBL1 NPPC CABP2 TG CAPN14 SPATA31D1 LCN1 POMC RNASE7 GRPR WT1 PCYT1B CCDC74B VCX3A TMEM119 DPPA4 CYP2B6 FIBCD1 DCT SPMIP5 DNAJC5B SAA2 SGCA ZNF804B RAB6B AKR1C3 GSX1 CIMIP2B CARD18 ATG9B PNCK CDX1 GDPD4 DNAH11 FRG2B PLCH1 KLF17 MMP20 SPANXD MAEL MRAP2 NPAP1 PAGE5 ANGPT1 BRSK2 CES1 INSYN2B GNAZ ULBP1 LCE6A VSTM5 RNF222 CES5A UBE2U TCN1 TGFBR3L PSORS1C2 ZG16B GLRB LCE7A GSDMA SP9 DCAF8L1 CACNA1B ANXA1 GABRG3 BAMBI CLEC1B UTS2 HRNR IHH DHRS2 BRINP3 OR52E6 PPP1R1B DHRS9 GABRG1 GCOM1 DYNC1I1 VAX1 SPATA31G1 PHF21B ACTBL2 DPEP3 VWA5B2 SYT13 TMEM132E STOX1 DEFB104A SH3GL2 KRT80 IGFALS BRDT LCE1A WIF1 PANX2 LCE2C OR51B5 KRT81 GRK1 AKR1E2 SLC26A5 TRPM8 NPHS1 ABCB1 PAGE2 KLK6 CYP2U1 ARG1 B3GNT6 WFDC5 SCN9A SLC29A4 PLCXD3 LYPD5 FAM9C HELT ANO3 ADGRG2 FLG2 RBFOX3 RBP7 CCNE1 OR51B4 EMILIN3 PLA2G2F IL5 AMBN MTARC1 PCDH11X GAL PAGE1 RAB3B SLC5A1 MUC6 SLC7A11 MUC13 FGA MMP10 TFAP2D JPH3 MAP1B NUDT10 SNORC SATB2 DMBT1 HP GRIA1 VCX2 TMEM229A CPB2 JAKMIP3 ZNF560 FLG SMPD3 RND1 NTF3 SLC35G3 COL22A1 FJX1 ADAMTSL2 ADGRG7 PHOSPHO1 SPANXC IL38 MYLK3 SMIM10L2A FGF8 CRB1 IL22 SIX2 FGG FOLR1 GFY TSPAN18 GRM1 DBX1 SGMS2 KRT38 GRIK2 RASSF9 SEPTIN14 PRSS35 BBOX1 KRTAP2-3 RUNDC3A CCDC177 TRPA1 TAC4 DOK5 SMAD6 S100A12 ASPRV1 FAM153A DDX25 TMEM132D RPRM LCE1B BCAN CA10 NECAB2 INSC KRTAP9-4 TRPM1 EPYC KIAA0319 SERPINB7 SLC39A2 LEMD1 SLC13A2 PACRG FGF3 PAK5 PRR5-ARHGAP8 CDH2 CEACAM8 SLC8A3 GUCY2C ITGA10 TMEM270 HAL LRRC7 ARHGEF26 TMEM182 COL11A2 NWD2 SPANXA1 NTRK2 HS3ST4 SMAD9 PGLYRP2 SPANXN5 CDH16 IL17C SYT9 KRTAP4-8 CNTNAP3C ANKRD34C NPY GPR3 SPRR2G SLC35F1 TMEM86A EZHIP SERPINA9 FOXG1 PEX5L ACP7 KRT34 PRRG3 SHC4 GRIA4 FGF19 SPANXB1 TEX15 SPOCK3 SFRP4 ALDH1A3 KIF1A MYT1L FBXL13 MLC1 UNC5C CPN2 WNT1 DEFA1B KRTAP1-1 MUC7 ANO5 TMPRSS9 LIPM PEG3 HS6ST3 DLK1 PHF24 ENHO ILDR2 BEX1 LCE2B DEFA3 CYTL1 CDH9 VSIG8 IL23A FZD8 LCE2A TBX2 GRM3 SLC6A14 CYSRT1 KRT36 CHST13 ANKRD30B DCHS2 HRC TUBA4B SPX WNT6 STATH MAGEA8 CCKBR L1TD1 GABRP NMUR2 SLC30A3 SOX14 ECEL1 ADAMTS18 VIP DIPK1C R3HDML SVEP1 KRT222 IL1RAPL2 KRT13 ZCCHC12 TPH2 HNF1A HAPLN2 ADRA2B BARX1 CNFN TRIM48 CENPV COLEC10 TACR3 LRRC71 RNASE3 ADAM21 IGFBPL1 LOC102723475 HSD17B2 RTL1 HBQ1 PPM1E SLC16A11 SSX1 PAQR9 PCDHGA3 KRTAP4-12 LIPI B4GALNT4 NKX2-4 COLGALT2 GAL3ST1 NEXMIF C17orf114 ABCB4 KCNJ6 SLCO5A1 SPRR2F PIP SEZ6L CGA LCE1C GRXCR1 VCX3B SP7 HTR1A RTL9 MRPL21 COCH ADCY5 SLC6A4 CYP4F3 CYP1B1 GREB1 PEG10 ADD2 POU3F2 TRIL LDHAL6A FAM222A SLC30A10 TREX2 ALOX12B XKR5 DNAH14 NLGN1 PHGDH SCG2 ATP13A5 LCE3E DEFA4 CSMD3 PLA2G2A PIANP MEI4 PTH1R DLX4 RERG MAOB LGR5 CDH12 SERPINA5 KRT23 APCDD1L GPC6 SLC7A10 SYT8 CACNA1E CEL LRP4 TDRD1 LCE5A ACBD7 NTS NPTXR

Column: CAC2-45-433-s001.xlsx-Suppl_Table_S6-Unnamed_1
Genes (477): CACNA1B SMAD6 MEI4 FGA CYP1B1 MARCO SLC35G3 TRIM48 PEG10 KLF17 ADAM29 SPATA31D1 R3HDML JPH3 MRPL21 L1TD1 FIBCD1 TREX2 SLC6A4 LRRC7 DDX25 NPHS1 SLCO5A1 HBQ1 BBOX1 SHC4 SPANXN5 RND1 NPPC FLG LCE2C BRINP3 FLG2 CCDC74B ZNF560 CYSRT1 SCUBE3 ALOX12B ANGPT1 OPRK1 ANO3 RNASE7 CYP4F3 RAB6B VSIG8 IL22 SERPINA5 GFY MAOB SH3GL2 TSPAN18 POMC PIP CCDC177 ADGRG2 SEPTIN14 KRT13 OR51B4 SLC22A31 EPS8L1 LIPI SLC13A2 DEFA4 LCE1C C6orf58 COCH GCOM1 GDPD4 MAP1B CDH16 ABCB4 IGFALS SLC8A3 ADCY5 PANX3 PAGE1 VIL1 HNF1A RBFOX3 ZNF804B PIANP PRRG3 TMPRSS9 KCNJ6 SLC29A4 SFRP4 PSORS1C2 C1QTNF9B PAK5 ANKRD34C EZHIP GRM1 PLA2G2A DYNC1I1 PGLYRP4 NLRP2B KLK6 CDH12 SPANXB1 SSX5 PTH1R TRIM49C H2AB1 CEL TDRD1 WT1 WNT6 APCDD1L CLDN20 SPANXA1 LYPD5 HS3ST4 JAKMIP3 INSC TGFBR3L PCDHGA3 DOC2A VCX3B SYT8 IL1RAPL2 MRAP2 SLC36A2 SPANXC B3GNT6 AKR1C3 CYP2B6 PTCHD1 GPC6 ADAMTS16 KRTAP1-1 GABRP SGMS2 CES5A MUC13 LCE2B ABCB1 NECAB2 HRC RERG MUC6 NWD2 SSX1 MYCN BPY2B UBE2U ATG9B IHH CDH2 UNC5C DEFB104A TEX15 PPM1E GSDMA PLAAT4 TPH2 NPAP1 DNAJC5B DPEP3 LCE1B PGLYRP2 CCKBR PAGE5 TFAP2D AMBN TBX2 ADAM21 MLC1 ACBD7 LCN1 DEFA1 DPPA4 CA10 PAGE3 GABRG1 PAGE2 FOLR1 SLC39A2 NTRK2 KRT34 KLK7 STATH PCDH11X PPP1R1B GREB1 PEX5L ARG1 IL17C IL5 MYLK3 WIF1 XKR5 OR52E6 PCYT1B GPR3 HELT LRRC55 MORC1 AADAT IRS4 ZG16B STOX1 ARHGAP40 GAL3ST1 DHRS2 CPN2 RBP7 TMEM86A SLC35F1 SIX2 CACNA1E SGCZ NPY FGF4 KIRREL2 OR51B5 GSX1 ACTBL2 RASSF9 GUCY2C ULBP1 DCT TCN1 SFRP5 SMAD9 FGF3 MAEL EPYC RUNDC3A FAM222A NLGN1 GCNT2 PGAM2 KRT222 LOC102723475 DMP1 CHST13 CYTL1 FRG2B KRT38 DEFA3 FGF19 NTF3 MTARC1 GLRB CNFN CCNE1 MMP20 DIPK1C PLCH1 WNT11 PLA2G2F DNAH14 NKX2-4 SSX2B CHRNA4 TMEM229A RTL1 KRTAP9-4 HTR1A VAX1 TG VCX2 CLEC1B LIPM BARX1 SVEP1 CIMIP2B ARHGEF26 TRO FJX1 PEG3 ITGBL1 PAQR9 DEFA1B UTS2 CDH9 SPRR2F PRSS38 BRDT COL11A2 NPTXR COL22A1 PLCXD3 TMEM119 GRK1 KRT23 FZD8 CNTNAP3C SLC26A5 DLK1 VWA5B2 GRXCR1 MMP10 ILDR2 CAPN14 LCE2A TACR3 BAMBI ATP13A5 BRSK2 ANO5 PLPPR1 TRIL MFAP3L B4GALNT4 SPOCK3 SLC7A10 EMID1 LIX1 KIF1A LRRC71 HS6ST3 KCNJ3 LCE2D FOXG1 SLC30A3 DMBT1 GRPR TMEM270 TAC4 PHGDH CYP2U1 STK32B CSMD3 CES1 ACP7 VSTM5 CPB2 NTS ADAMTS18 ADAMTSL2 GNAZ BEX1 IFITM5 RNF212 SLPI LCE6A LRP4 LEMD1 GRIK2 KRT80 GRIA4 EMILIN3 SPANXA2 WFDC5 TMEM132D KRT81 DBX1 HAPLN2 GABRA5 CARD18 SPRR2G IL23A PHF21B DOK5 ZCCHC12 RTL9 SERPINB7 RHBDL3 CEACAM8 SAA2 RNF222 SPRR5 MYT1L ADGRG7 IGFBPL1 SLC5A1 FGF8 CRB1 SERPINA9 SP9 GRIA1 CENPV SEZ6L RNASE3 NEXMIF ENHO PNCK ARNT2 PRSS35 PHF24 TRPM1 TRPM8 SOX14 TUBA4B SMPD3 CABP2 NUDT10 AKR1E2 SATB2 HAL ADD2 DLX4 RFX8 LCE1A REG3A MAGEA8 PACRG PLD5 SLC30A10 GAL SCG2 TMEM182 GRM3 CGA ITGA10 FGG DCAF8L1 S100A12 FAM9C SLC7A11 LIPK MUC7 SPANXD LCE5A CCL3L1 SYT9 FAM153A ASPRV1 PHOSPHO1 SCN9A SLC6A14 SPMIP5 ANXA1 PNMA5 DHRS9 ADRA2B KSR2 RPRM SNORC LGR5 KIAA0319 DCHS2 SGCA KRT36 FBXL13 BCAN WNT1 SYT14 SMIM10L2A CNMD HRNR ECEL1 SPX RAB3B HMX3 CDX1 VCX3A SLC16A11 KRTAP9-8 RFX4 HSD17B2 HP POU3F2 SP7 TMEM132E KRTAP4-12 IL38 PANX2 NMUR2 INSYN2B SPATA31G1 KRTAP4-8 COLEC10 ALDH1A3 TRPA1 ANKRD30B DNAH11 VIP LCE3E HTR6 LDHAL6A DNAJC12 TUBB4A COLGALT2 SYT13 GABRG3

Column: CAC2-45-433-s001.xlsx-Suppl_Table_S8-Supplementary_Table_S8_Common_deregulated_genes_in_LNM_and_LNM-positive_tumours_FDR_0_05_log2FC_1
Genes (91): RERG SPRR2F BRINP3 BEX1 RNASE7 SMPD3 NPHS1 LEMD1 HTR6 MLC1 IL23A PLA2G2F PGLYRP4 NPPC KRT34 FGF19 UNC5C TUBB4A SLC7A10 GRIA4 MAOB CENPV POMC PLD5 SLC16A11 FOXG1 TREX2 KRT13 PCDH11X TMEM119 ABCB4 LYPD5 ADGRG2 IL38 LCE3E DPPA4 TMEM132E BARX1 SLPI COCH WNT1 KIRREL2 ANXA1 PSORS1C2 CYSRT1 SERPINA5 SCG2 NTS RNF222 PLCXD3 PLA2G2A PHOSPHO1 EPYC WFDC5 CNFN S100A12 KRT36 SPRR5 CCDC177 CDH16 ITGBL1 CYP4F3 ABCB1 KRT80 TPH2 PEG10 NEXMIF CYP1B1 FAM153A ADCY5 SFRP4 PEG3 SLC22A31 HP ALOX12B IL17C SLC39A2 GABRG3 ACP7 SPRR2G ZNF804B PRR5-ARHGAP8 KRTAP4-12 RND1 LIX1 RBP7 PRSS35 DNAJC5B L1TD1 SERPINB7 IGFBPL1
